Paper: PMC7206119
Gene lists read by software from the paper's tables and supplementary files (Rummagene). Names were converted to human gene symbols, whatever the organism studied; row order is not kept.

Column: 41418_2019_347_MOESM2_ESM.xlsx-GNE684_DiscoverX_Data_Report-DiscoveRx_Gene_Symbol
Caption: GNE684-DiscoverX report
Genes (359): TNNI3K, PRKD3, ACVRL1, EPHA1, EPHA4, CSNK1G2, PTK2, STK3, CAMK2A, IRAK4, PIKFYVE, CDK8, FLT4, PRKG1, MYO3A, INSRR, RET, CLK3, PRKD2, MAP4K2, TSSK1B, PIM2, STK35, ERBB3, CAMK1G, EPHB6, MAP2K3, CDKL1, PKN1, STK26, EPHA2, PDGFRA, BMPR1B, PIK3CG, MAPK15, MAP3K11, FGFR1, CDK11A, DDR2, CDK18, TLK1, CLK2, KDR, ITK, LYN, AKT2, ERN1, MAP2K1, PIK3CA, ANKK1, MAP3K9, CDC42BPB, PLK1, CASK, AKT1, CILK1, GRK3, LIMK1, BRSK2, TXK, BRSK1, HASPIN, WNK4, PIK3C3, MKNK2, CDC42BPG, TEK, TAOK1, CDK7, MYLK, MAPK3, CDKL2, STK32C, CHEK2, CIT, DAPK3, CHUK, NTRK2, MARK3, NEK4, ZAP70, NEK9, CSNK2A1, PAK2, LATS2, LIMK2, TRPM6, MAPK9, TNK1, NEK3, TAOK3, CLK4, MAPK1, PRKD1, INSR, GRK4, STK10, FRK, NEK1, SBK1, CAMK1D, WEE2, GSK3B, MAP2K4, MAP3K2, STK32B, CSNK2A2, NTRK3, DYRK1B, MARK4, TBK1, SRPK1, EPHB3, DCLK2, IKBKE, STK11, MST1, DCLK3, GRK1, STK17A, LATS1, CAMKK1, TIE1, LCK, MKNK1, PRKX, TSSK3, EPHA3, TTK, HIPK3, PIK3CB, MAP3K6, MATK, SGK1, MAP4K5, LTK, BMP2K, GAK, IRAK1, PHKG1, SLK, PTK6, MAP3K13, CDK13, ULK1, OSR1, PIK3C2G, EPHA5, GRK2, NLK, KIT, MAP3K10, PRKCE, ULK3, RIOK2, SGK2, MAPKAPK5, MAPK10, SYK, CDK11B, CDK16, PRKCQ, VRK2, MST1R, NIM1K, GRK7, SGK3, PTK2B, MAP3K5, RIPK2, STK36, DAPK2, MUSK, TNIK, ERBB4, FGFR2, PIP5K1A, TAOK2, AURKA, COQ8B, PIP4K2B, ULK2, STK25, CDKL3, PI4KB, AXL, MAP3K4, MERTK, WNK2, MYO3B, NEK11, PAK1, EPHB4, NTRK1, EGFR, PRKCH, ACVR2A, BMPR1A, DYRK2, PLK4, HUNK, RPS6KB1, FLT3, DMPK, FER, CAMK4, CDK15, SNRK, AURKB, STK38L, MAPK8, EIF2AK2, PIM3, CDK14, TEC, MELK, MARK1, TGFBR1, EPHA8, CLK1, RIOK3, MAP4K1, MAP3K15, ERBB2, MAK, SRMS, DCLK1, PAK3, CDC42BPA, ROS1, PIK3CD, TYRO3, MARK2, ACVR2B, BMX, RIOK1, ROCK1, PRKCD, STK39, STK33, PLK3, FGFR3, WNK3, MAP3K20, SRPK3, MYLK2, PKMYT1, EIF2AK1, HIPK2, TNK2, STK17B, NEK6, ABL2, LRRK2, MAPKAPK2, RAF1, NEK5, DDR1, GSK3A, RIPK4, MINK1, CAMK2B, ROCK2, BRAF, CAMK1, NEK10, NUAK2, SIK2, WNK1, CSNK1A1, FGFR4, EPHA7, CAMKK2, SRPK2, EPHB2, TESK1, PRKCI, STK32A, PDPK1, CHEK1, CDKL5, TLK2, PAK4, CDK4, BUB1, CDK9, NEK2, CDK3, MTOR, FYN, PIP5K1C, CDK5, CSNK1G3, PRKG2, ALK, TGFBR2, MAP4K4, NUAK1, PHKG2, EPHB1, MAP2K2, MYLK4, MAP2K5, CSNK1G1, MAP3K19, ACVR1B, FES, PIK3C2B, ACVR1, FGR, MAP3K1, AURKC, IRAK3, BLK, SIK3, MAP4K3, STK16, PDGFRB, IKBKB, STK24, CDK17, PIP4K2C, MAST1, CSNK1D, CDK2, EPHA6, BMPR2, PIM1, COQ8A, CSNK1A1L, FLT1, CSF1R, PAK6, MAP3K3, MAPK7, CSK, NEK7, WEE1, CAMK2G, CSNK1E, HIPK1, DAPK1, BTK, DYRK1A, PLK2, PAK5, SRC, AAK1, DSTYK, AKT3, HCK, MAP2K6, RIPK1, MAP2K7, IGF1R, CAMK2D, HIPK4, PKN2, MET

Column: 41418_2019_347_MOESM2_ESM.xlsx-GNE684_DiscoverX_Data_Report-Entrez_Gene_Symbol
Caption: GNE684-DiscoverX report
Genes (389): PTK6, MAP3K4, NEK1, FGFR4, MAPK4, EPHA2, PKN1, CAMK2A, MAP4K2, DCLK2, MAPK12, STK3, DSTYK, MAP3K13, BMPR2, ACVR2A, COQ8A, MAP3K9, EPHA7, MAPKAPK5, PRKD2, MAPK6, MAPK8, JAK3, CSNK1E, STK36, CSNK1A1, CILK1, MARK2, RIOK2, PAK1, CASK, STK10, NEK5, CDK15, FES, BRSK2, EPHB2, MYLK3, PRKAA1, PIM1, ALK, EPHB6, AKT1, CAMK1D, MYO3A, TEK, MAP3K6, AXL, EPHB3, INSRR, SRMS, COQ8B, TLK1, PRKD1, RAF1, DMPK, MAPK11, PI4KB, WEE2, CDK2, ROCK2, NEK10, RPS6KA2, PIP5K1C, MAP3K15, CDK3, OXSR1, PIP5K1A, DAPK1, CDK19, SLK, CAMK2D, CSNK1D, CSNK1G1, TLK2, AKT2, MARK1, AAK1, SIK1, PDPK1, HASPIN, EPHA3, JAK1, NTRK2, GSK3B, MAP4K3, MAP2K5, PRKG1, ROS1, TNK2, LIMK1, MAP3K11, SIK2, ITK, DYRK2, PDGFRB, PIK3CD, CDC42BPG, BMX, IRAK3, PRP4K, GSK3A, LYN, PRKCH, ANKK1, TTK, ACVR2B, MAPK14, DAPK2, AURKA, MET, HIPK4, PKMYT1, STK32C, PRKCI, CAMK1G, JAK2, FER, MINK1, ERBB3, CDK8, YES1, MAPK9, STK11, PHKG1, SRC, CDKL1, FLT3, TAOK3, STK17A, NEK6, DCLK3, MYLK2, SBK1, TSSK3, TESK1, STK26, MAPK13, TBK1, CDK16, PAK4, IRAK4, MAP3K10, PIK3C3, ULK1, PLK3, SGK1, RET, TRPM6, STK38L, SGK2, WNK4, MAP3K2, CDK9, NEK2, FGFR1, SNRK, NEK4, EIF2AK4, CLK1, SYK, CDK18, ZAP70, WEE1, EPHA8, EGFR, TXK, CSNK2A2, STK32B, CLK3, MKNK1, CAMK2G, PRKCE, HCK, BRAF, CDKL2, RIOK1, TAOK2, PRKAA2, RIPK1, CSNK1G3, KDR, DDR1, PRKCD, RPS6KA3, PHKG2, PRKG2, HUNK, MAP2K7, PIP4K2C, MAPKAPK2, MAPK1, LATS1, MERTK, CAMK2B, EPHA1, ACVR1, BMP2K, RPS6KA5, MAP2K1, MAST1, PIK3CB, FRK, MAPK10, CDK13, HIPK2, PNCK, SRPK2, PRKACA, MAPK3, FGFR3, ROCK1, TNK1, FLT4, CDC42BPA, NUAK2, PAK3, MAPK15, LIMK2, MAP2K6, CDK11A, CHUK, PAK5, FLT1, HIPK3, RIPK2, EPHB1, TEC, GRK2, NUAK1, AURKC, MAP2K3, STK16, PDGFRA, GRK4, WNK1, CSNK1A1L, CDKL3, IKBKB, IRAK1, TYRO3, FGFR2, ERBB2, EPHA4, MST1R, TAOK1, TIE1, MKNK2, DYRK1B, PIM2, PIP4K2B, MAP4K1, CLK4, SRPK1, RPS6KA4, CLK2, MELK, ULK3, GAK, EPHA5, MAP2K2, HIPK1, BRSK1, CDK7, NTRK3, PRKD3, STK17B, PRKX, PAK6, PKN2, KIT, LRRK2, EIF2AK2, NEK3, PIM3, LCK, PLK1, PTK2B, PRKCQ, TGFBR1, SRPK3, CDK14, MAP3K7, CDK5, BMPR1A, EPHB4, EPHA6, AURKB, EIF2AK1, DCLK1, MTOR, CDK11B, GRK3, PIK3CA, TNNI3K, PLK4, BMPR1B, STK32A, WNK2, CHEK1, ACVR1B, BLK, AKT3, MYO3B, CSK, CAMKK2, NEK11, MAP3K14, MARK3, MATK, ULK2, TNIK, NTRK1, ABL1, ACVRL1, MAP3K1, STK33, CDK4, PAK2, CIT, CSF1R, CAMKK1, CSNK1G2, CAMK1, MAP2K4, INSR, PIK3C2B, MAPK7, LTK, STK38, CAMK4, CSNK2A1, FYN, MUSK, WNK3, CDC42BPB, DAPK3, BTK, ERN1, BUB1, MAP3K5, ABL2, STK24, PTK2, NEK9, LATS2, TYK2, MYLK4, MAP4K4, PIK3C2G, FGR, TSSK1B, MAP4K5, IGF1R, NLK, GRK7, STK25, RPS6KA6, PIKFYVE, RPS6KB1, DDR2, STK35, MAP3K12, CHEK2, PLK2, RIOK3, MAP3K19, STK4, IKBKE, CDKL5, PIK3CG, MAK, MARK4, CDK17, DYRK1A, MYLK, TGFBR2, NEK7, SGK3, MAP3K20, PRKACB, MAP3K3, VRK2, ERBB4, RIPK4, RPS6KA1, GRK1, STK39
